Paper: PMC6120915
Gene lists read by software from the paper's tables and supplementary files (Rummagene). Names were converted to human gene symbols, whatever the organism studied; row order is not kept.

Column: 41598_2018_Article_31572.nxml--Gene_Symbol
Caption: specimens and 10 pairs of tumor/adjacent normal fresh tissue samples, and we successfully separated **3**  The Cancer Genome Atlas consortium data on the incidence of genetic alterationa of DEGs in HIV-associated lung cancer by cancer typenFAT3NFASCSLIT2FMO2ITGB8SCARA5ABCA6ABCA8MACC1TACC1
Genes (51): ABCA6, ABCA8, ADARB1, ADGRF1, ADH1B, ANKRD29, CCBE1, CHRDL1, DSG2, ECT2, FAM13C, FAT3, FHL1, FHL5, FIGNL1, FMO2, GPC3, H2AC6, HMGB3, INMT, ITGB8, MACC1, MAL, MATCAP2, MFAP4, NFASC, PRKCQ, PROM1, PROM2, PSAT1, SCARA5, SEMA6A, SERTAD4, SIX1, SLC2A1, SLC4A11, SLIT2, SOX2, SOX4, SOX9, SPP1, SYNPO2, TACC1, TFAP2A, TFAP2C, TMC5, TMEM255A, TOP2A, TOX3, ZNF331, ZNF92

Column: 41598_2018_Article_31572.nxml--GENE_SYMBOL
Genes (10): ABCA6, ABCA8, FAT3, FMO2, ITGB8, MACC1, NFASC, SCARA5, SLIT2, TACC1
